Paper: PMC9235226
Source: Rummagene, which extracts columns of genes from supplementary tables. Genes are given as human symbols even where the study used another organism, and not in the table's order.

Column: 12967_2022_3456_MOESM5_ESM.xls-Table_S5-Table_S5_582_candidate_target_genes
Caption: TCGA and GTEx databases (Additional file 8: Fig. S3A). Also, the downstream genes of miR-493-**5**  Additional file 5: Table S5 582 candidate target genes
Genes (580): AAK1 ABHD17B ABHD3 ABL2 ABLIM1 ABR ABTB2 ACAP2 ACKR4 ADAM28 ADARB2 ADNP AFF3 AFF4 AGO1 AGO2 AGTPBP1 AHDC1 AHNAK2 AK5 ALG6 ANGEL2 ANKRD12 ANKRD26 ANKRD28 ANKRD50 APLP2 APP APPL1 AQP9 ARFGEF1 ARFGEF2 ARHGEF17 ARID1A ARID1B ARID4B ARK2N ASB7 ASXL2 ATAD2B ATG14 ATL1 ATP11A ATP1B1 ATP2B4 ATP9A ATRX ATXN1 ATXN2 ATXN7L1 AUTS2 B3GAT2 BAALC BANK1 BASP1 BAZ1A BAZ2A BAZ2B BBX BCL11B BCL2 BCL6 BHLHE41 BOD1L1 BPTF BRD10 BRMS1L BTAF1 BTBD3 BTG1 BTG2 C1S C3orf80 CACNB4 CALCOCO2 CALML4 CAMKK2 CASD1 CCDC102B CCDC88A CCDC88C CCDC93 CCNG2 CCNT2 CD200R1 CDC50A CDK12 CDK17 CDK18 CELF2 CHIC1 CHMP1B CHUK CITED2 CLIP1 CLOCK CLSTN1 CMTM6 CNOT6L COBLL1 COMMD8 CPEB2 CPNE8 CREB1 CREBBP CRIM1 CRISPLD2 CRTAP CRTC1 CTDNEP1 CTDSP1 CTSO CUL3 CWC25 CX3CR1 CYFIP2 CYLD CYP2D6 DACH1 DCLRE1C DDX3X DDX5 DENND2B DENND4A DENND4C DGKD DIP2A DNAJC13 DNM1L DNM3 DNMT3A DOCK10 DORIP1 DRAM1 DYRK4 EBF1 EEA1 EFHC1 EGR2 EIF4E3 EIF4ENIF1 ELF1 ELMO1 ELMO2 EMC10 EMILIN2 EML6 ENAH ENTPD6 EOMES EPG5 EPSTI1 ESF1 ESRP2 ETV3 F3 FAM120A FAM133B FAM217B FAM91A1 FBN1 FBRS FBRSL1 FBXL3 FBXO32 FBXO33 FBXO38 FBXW11 FEM1C FERRY3 FGD4 FGFR1OP2 FLT3LG FMNL2 FOXJ3 FOXO1 FOXO3 FRAT1 FRAT2 FRMD3 FRMD4A FRS2 FRY FRYL FTO GABPB2 GALNT10 GATA3 GATM GBP1 GCA GCLC GIT1 GNAI1 GNB4 GNPTAB GOLGA1 GOLM1 GPM6B GPR37L1 GPRIN3 GRAMD1B HELZ HERPUD2 HIF1A HIPK1 HIVEP2 HIVEP3 HMGXB4 HOOK3 HOPX HORMAD1 HOXA1 HSF5 HVCN1 HYCC2 IGSF10 IKZF1 IKZF2 IL15 INSR INTS6 IRF1 IRF2 IRX3 ITGA10 ITPRID2 ITPRIPL2 ITSN2 JAKMIP2 JMJD1C JUN KAT6A KAT6B KCNIP4 KCTD4 KDM2B KDM6A KDM6B KIF24 KIT KLF3 KLF4 KLF7 KLHL24 KMT2B KMT2C L3MBTL3 LAMP1 LCOR LDLRAD4 LHFPL6 LIN52 LMO3 LPCAT1 LPP LRIG1 LRRC8C LTBP3 M6PR MADD MALT1 MAML3 MANEA MAP3K1 MAP3K2 MARCKS MARK4 MBNL3 MBTD1 MCL1 MCTP1 MED13 MED13L MEF2A MEF2C MEGF11 METTL3 MFSD1 MFSD6 MIER1 MON2 MOSMO MPP7 MPV17 MTDH MTMR3 MTSS1 MTX3 MUC20 MXD1 MYCBP2 MYO9B NAB1 NAIP NBEA NCEH1 NCOA1 NCOA3 NCOA7 NDST1 NEGR1 NELL2 NFAT5 NFATC2 NFKBIA NIN NIPBL NLGN3 NOD2 NPR3 NR1D2 NR2C2 NR4A1 NRDE2 NRP2 NUFIP2 OMG OSBPL11 OSBPL8 OTUD1 PACC1 PAG1 PALLD PAN3 PAPSS2 PARP14 PARP8 PBX3 PDCD4 PDE4D PDE7B PDGFC PDK4 PDP1 PDPK1 PDS5A PDZD2 PFN2 PGAP1 PHAF1 PHC3 PHF12 PHF20L1 PIAS1 PIK3R1 PIKFYVE PITPNB PITPNM2 PKIA PLAA PLCB1 PLEKHA5 PLEKHA7 PLEKHG3 POGZ POLK PPM1A PPP1R10 PPP3CA PPP6R3 PPTC7 PRDM8 PREX1 PROX2 PRPF38B PRR12 PRUNE2 PSD3 PTEN PTPN22 PTPRC PTPRJ PUM1 PUM2 PURB PXDN RAB11FIP1 RAB18 RAB27B RAD52 RALGPS1 RAP1GAP2 RASAL2 RASGRP1 RASSF3 RBM23 RBM26 REV3L RFX3 RFX7 RHOQ RHOU RIMKLB RLIM RNF125 RNF13 RNF144B RNF185 RNF19A RNF38 ROCK1 RORA RPS6KA5 RREB1 SACS SAT1 SCAMP2 SCAMP5 SCHIP1 SCRN1 SEL1L SERPINE2 SERTAD2 SETBP1 SETD1A SETD1B SETD7 SF3B1 SH2D3C SHOC2 SHQ1 SIPA1L2 SIPA1L3 SLC22A15 SLC25A36 SLC25A43 SLC35A1 SLC35D1 SLC36A4 SLC38A2 SLC49A4 SLC8A1 SLC9D1 SMAD1 SMARCA2 SMG1 SOCS5 SOCS7 SOS2 SP1 SP4 SPAST SPINT2 SPMIP4 SPNS2 SPRYD3 SPTBN1 SRGAP1 SSBP2 SSH2 ST18 STAG1 STARD13 STK17A STK4 STT3B STX16 STXBP3 STYK1 SUFU SUPT20H SVIL SWAP70 SWT1 SYNE1 SYNE2 SYVN1 TAB2 TACC1 TAF4 TANC2 TAOK3 TASOR TBC1D30 TBC1D8 TBK1 TBL1XR1 TCF4 TCF7L2 TET2 TGFBRAP1 THBS1 TIA1 TLE4 TM9SF3 TMEM123 TMEM151B TMEM170A TMEM170B TMEM87B TMF1 TNFAIP6 TNKS2 TNRC6A TNRC6B TOB2 TP53INP1 TRAF3IP2 TRAM2 TRAT1 TRIM13 TRIM22 TRIM33 TRMT9B TRPS1 TSC22D1 UBE2E2 UBE2G1 UBE2Q2 UBN2 USP12 USP32 USP33 USP43 VAMP2 VASH2 VEZF1 VGLL4 VLDLR VPS35L VPS45 VSIG1 WAC WDFY3 WDR37 WDR7 WDR82 WNK1 WWC3 XKR8 XPO4 YLPM1 ZBED4 ZBTB20 ZBTB7A ZC3H12B ZC3H12D ZCCHC2 ZDHHC17 ZDHHC21 ZEB1 ZFAND5 ZFHX3 ZFP3 ZFX ZFY ZHX2 ZMIZ1 ZMIZ2 ZMYM5 ZNF117 ZNF148 ZNF182 ZNF236 ZNF254 ZNF264 ZNF331 ZNF33B ZNF384 ZNF43 ZNF431 ZNF492 ZNF516 ZNF519 ZNF532 ZNF615 ZNF618 ZNF638 ZNF641 ZNF644 ZNF704 ZNF737 ZNF804A ZNF805 ZNF831 ZNF879 ZNF91 ZZEF1 ZZZ3
